Paper: PMC7281487
Source: Rummagene, which extracts columns of genes from supplementary tables. Genes are given as human symbols even where the study used another organism, and not in the table's order.

Column: cancers-12-01104.nxml--Identity_Protein_the_Peptide_Comes_From
Caption: 5 candidates found during disease stabilization were also detected at progression. (Table 3 and **Table 4**)  Predicted neoepitopes in progression diseaseOR2M2UCHL1ASIC5YLPM1ZNF98AGLGHRLGALNT15CELSR3SLC38A1HMGB3
Genes (11): AGL ASIC5 CELSR3 GALNT15 GHRL HMGB3 OR2M2 SLC38A1 UCHL1 YLPM1 ZNF98
